Paper: PMC9741110
Source: Rummagene, which extracts columns of genes from supplementary tables. Genes are given as human symbols even where the study used another organism, and not in the table's order.

Column: ijerph-19-15743.pdf-0-ELK1
Genes (7): CCND1, SRF, FKBP1A, PGR, PA2G4, PDZK1, FOXO1

Column: ijerph-19-15743.pdf-1-Unnamed_2
Genes (5): MAPK6, ESR1, PA2G4, SRF, TFF1

Column: ijerph-19-15743.pdf-1-Unnamed_3
Genes (5): CCND1, FKBP1A, ELK1, MAPK8, EGFR

Column: ijerph-19-15743.pdf-3-Unnamed_0
Genes (16): ELK1, SRF, MAPK1, FOXO1, EGFR, GPER1, CCND1, MAPK3, FKBP1A, PGR, PDZK1, TFF1, PA2G4, MAPK6, ESR1, MAPK8
